Paper: PMC9693540
Source: Rummagene, which extracts columns of genes from supplementary tables. Genes are given as human symbols even where the study used another organism, and not in the table's order.

Column: viruses-14-02517.nxml--Target
Caption: Interferon Pathway (catalog 4414154) were selected to screen for the expression of human interferons (**Table 2**)  Human interferon pathway: Assay IDs and targetsIFNA1IFNA14IFNA16IFNA17IFNA2IFNA4IFNA5IFNA6IFNA7IFNA8IFNAR1IFNAR2IFNB1IFNGIFNGR1IFNGR2IFNKIFNW1
Genes (18): IFNA1 IFNA14 IFNA16 IFNA17 IFNA2 IFNA4 IFNA5 IFNA6 IFNA7 IFNA8 IFNAR1 IFNAR2 IFNB1 IFNG IFNGR1 IFNGR2 IFNK IFNW1
